Paper: PMC12658683
Gene lists read by software from the paper's tables and supplementary files (Rummagene). Names were converted to human gene symbols, whatever the organism studied; row order is not kept.

Column: ao4c09652.nxml-2-Unnamed_0
Genes (8): C6, C5, C9, C12orf57, C3, C4A, C7, C2
